Paper: PMC5706810
Gene lists read by software from the paper's tables and supplementary files (Rummagene). Names were converted to human gene symbols, whatever the organism studied; row order is not kept.

Column: oncotarget-08-93450-s002.xlsx-Sup_Table1-All_rare_variants-Gene
Caption: variants. Out of 264 rare variants, 20 were found in more than one pool (**Supplementary Table 1**)
Genes (38): ALPK2, APC, AXIN2, BAP1, BLM, BMPR1A, BRAP, CDH1, CHEK2, CTNNB1, DNAI4, ENG, ENTPD7, EPCAM, FGFR1, FZD7, HELQ, LAMA2, LRIG1, MET, MLH1, MLH3, MSH2, MSH3, MSH6, MUTYH, NOS1, PALB2, PMS2, POLD1, POLE, POLQ, PREX1, PTCH1, SH2B3, SMAD4, TGFBR2, TP53

Column: oncotarget-08-93450-s003.xlsx-Sup_Table2-Sanger_variants-Gene
Caption: Thus, Sanger sequencing was successful for 99 variants from 106 pools (Table 3 and **Supplementary Table 2**)
Genes (26): ALPK2, APC, AXIN2, BAP1, BLM, CDH1, CHEK2, ENG, HELQ, LAMA2, LRIG1, MLH1, MLH3, MSH2, MSH3, MSH6, MUTYH, NOS1, PALB2, POLD1, POLE, POLQ, PREX1, PTCH1, SH2B3, TGFBR2

Column: oncotarget-08-93450.nxml--Unnamed_0
Caption: PolyPhen2, or MutationTaster, listed as pathogenic in ClinVar, or were stop-gain variants (n=108) in **3**  The 40 established and candidate CRC susceptibility genes used for targeted sequencing and the distribution of 99 identified variants in 106 casesCriteriaMSI statusEstablished CRC genesAXIN2TGFBR2POLD1MUTYHAPCMLH1POLEMLH3MSH6**MSH2Candidate CRC genesBAP1CHEK2ENGBLMPREX1HELQPALB2POLQ**CDH1LRIG1PTCH1ALPK2MSH3LAMA2SH2B3***NOS1**Total
Genes (22): ALPK2, APC, AXIN2, BAP1, BLM, CDH1, CHEK2, ENG, HELQ, LAMA2, LRIG1, MLH1, MLH3, MSH2, MSH3, MUTYH, PALB2, POLD1, POLE, PREX1, PTCH1, TGFBR2
